Paper: PMC10806268 (part 91 of 167)
Source: Rummagene, which extracts columns of genes from supplementary tables. Genes are given as human symbols even where the study used another organism, and not in the table's order.

Column: mmc5.xlsx-h_all_v2022_1_Hs_symbols-Unnamed_285
Genes (681): ABCE1, ABCG4, ABL1, ACOD1, ACOT11, ACP3, ACSL1, ACTL6A, ACVR1B, ACVRL1, ADAM15, ADGRG1, ADGRV1, ADIPOQ, AGBL5, AGER, AGO1, AGO3, AICDA, AJAP1, AKAP5, AKR1C3, AKT1, ALOX15B, ALPL, AMN1, ANAPC2, ANK2, ANK3, ANKFY1, ANO1, ANP32A, ANP32E, ANXA6, AP1G1, AP1M1, AP3B1, APH1B, APOD, APOE, AQP1, ARFIP1, ARHGAP26, ARHGEF7, ARID2, ARL2BP, ARMC2, ARPC1A, ASAP1, ASIP, ATAD5, ATG2A, ATG2B, ATP13A2, ATP1A3, ATP1B3, ATP2C2, ATP6AP1, ATP6V0A2, ATR, AURKAIP1, AVP, AVPR1A, AVPR1B, AXIN2, B3GALNT1, BAD, BANK1, BBS2, BBS7, BCL2, BICD1, BIRC3, BIRC6, BLTP1, BMP4, BMP7, BMPER, BNIP3, BPI, BRCA2, BRSK1, CA7, CACNB1, CACNB2, CAMK2D, CAMSAP1, CAMSAP2, CAPRIN2, CARHSP1, CASP8, CAV3, CAVIN1, CBY1, CCDC47, CCDC88C, CCL23, CCL3, CCL4, CCT6A, CD274, CD36, CD83, CDC27, CDH1, CDK2, CDK5R2, CFI, CHD7, CHMP5, CIZ1, CLDN18, CLDN9, CLEC12A, CLYBL, CNOT12, CNOT3, CNOT6L, CNPPD1, CNTN2, COG7, COL21A1, CPNE1, CPTP, CREBZF, CSNK1E, CSNK2A1, CSTB, CTAG2, CUL3, CUL4B, CX3CL1, CX3CR1, CXCL12, CXCL14, CXCR4, CYP24A1, CYP26B1, CYP2C19, DAGLB, DBNL, DCAF15, DCHS1, DCP1B, DDIT3, DEFA5, DEFB113, DESI1, DHCR24, DHCR7, DHX36, DISC1, DIXDC1, DKK1, DLG1, DMAP1, DMD, DNAH5, DNM2, DOK3, DOK7, DPYD, DPYSL5, DUSP1, DUSP9, DVL1, DYNLT3, E2F3, E2F4, ECT2, EDN2, EEA1, EEF1A1, EFNA3, EGF, EGFR, EGR2, EIF2B3, EIF2D, EIF2S2, EIF4A3, ELF3, ELP5, ENO1, ENOPH1, ENPP1, EPB41L3, EPHA5, EPO, EPPIN, EPYC, ERCC6, ERRFI1, ESRRA, ESRRB, ESS2, ETAA1, EXO1, EXOSC5, FA2H, FBH1, FBXO33, FBXO5, FCER1A, FCGR2B, FERMT1, FFAR3, FGD1, FGF13, FGF2, FGF21, FGG, FHL1, FKBP10, FLCN, FLNA, FMR1, FN1, FOXD3, FOXI1, FSHB, G6PC1, GABPA, GAL, GAS2, GATA3, GATA6, GATAD2A, GBX1, GDAP1, GDF15, GDI1, GDI2, GEN1, GGA3, GHRHR, GINS1, GLI2, GNAO1, GP1BB, GPC3, GPER1, GPHRB, GPI, GPR61, GPR68, GRIP1, GRK1, GRK5, GRM1, GSK3B, GSN, GSTM2, GSTP1, GSX2, GTPBP10, H2AC8, H2BC6, H3-3B, H3C10, H3C14, H3C4, H4C9, HAS2, HAUS2, HCFC1, HCK, HDAC2, HECW2, HEY1, HFE, HINFP, HLA-DPB1, HMGA2, HMGB2, HNRNPR, HOATZ, HOXA13, HSD17B8, HSD3B2, HSP90AA1, HSP90AB1, HSPA8, HTR3A, HTR7, HTRA3, HYAL2, HYAL3, IAPP, IDH2, IFNA2, IFNA8, IFNL2, IFT140, IGF2R, IHH, IKBKB, IKBKE, IKZF3, IL17A, IL18, IL1RAP, IL2RA, IL4, IL9R, INPP5D, INS, INSIG2, IRX1, ITGA10, ITGA6, ITGAM, JAM2, JMJD6, JPH3, KARS1, KAT2B, KAZALD1, KCNC3, KCND2, KCNH7, KCNJ11, KCNN3, KCNQ2, KCNQ4, KDM6B, KIF4A, KIT, KLHL17, KLRK1, KRTAP13-4, L1CAM, LAMC2, LAPTM4A, LAPTM5, LECT2, LEP, LEPROTL1, LGR5, LHCGR, LIMA1, LIMK2, LMBR1L, LRFN3, LRP1, LRP2, LRRC30, LRRC49, LRRC4C, LRRTM1, LTC4S, MAFK, MAN1A1, MAN1A2, MAP2K6, MAP3K5, MAPK1, MAPK10, MAPK13, MAPK15, MAPKAPK3, MATN3, MBIP, MCU, MDK, MED1, MEF2C, MEFV, MEGF8, METTL5, MFSD8, MGAT5, MIB2, MINAR1, MIPEP, MLLT3, MLXIP, MMP12, MMP17, MMP2, MOCS3, MOG, MRPL20, MRPL58, MT-ATP8, MT-ND6, MTHFD1, MTHFD1L, MTMR7, MTOR, MTUS2, MUS81, MVB12B, MYH7B, MYO7B, NAA10, NCK1, NCSTN, NDEL1, NDUFA13, NDUFB2, NDUFB6, NEFL, NEK10, NFKBIZ, NLN, NMD3, NMNAT2, NNT, NOD2, NOTCH3, NPM1, NPPA, NPR1, NQO1, NQO2, NR0B1, NR2F2, NR3C1, NR4A1, NRG1, NT5C3A, NUDT15, NUP155, NUP62, NUPR1, OAS1, OR10A6, OR11G2, OR1S2, OR4N2, OR51I1, OR51I2, OR5AR1, OR6N1, OR6X1, OR8B8, P2RX6, PAK2, PARP9, PBK, PCDHB16, PCYT1B, PDE8A, PDGFRA, PDPK1, PDXP, PEBP1, PELI1, PELI3, PER3, PFKFB2, PGAP1, PHC2, PHF21A, PIN1, PITX3, PKD2, PKM, PKN1, PLA2G10, PLA2G3, PLA2G5, PLAAT4, PLD1, PLXNA2, PNOC, PODXL, POLD1, POLG, POMC, POPDC3, POR, POT1, PPEF2, PPP1R1B, PPP2CA, PPP4R2, PRAMEF4, PRDM9, PRKAA1, PRKACA, PRLHR, PRNP, PRODH, PRR16, PRUNE2, PSEN1, PSMA6, PTGS2, PTPN23, PTPRR, PTPRS, RAB27B, RAB34, RAB40C, RAC1, RAD21, RASA3, RASIP1, RDX, REL, REPS1, RERGL, RGL3, RGS8, RHAG, RHBDD1, RHOA, RIPK2, RMDN1, RNASE3, RNF187, RNF220, RNF34, RNF8, ROM1, RPL24, RPL30, RPS5, RPSA, RRM2B, RUNX3, S100Z, SAMD14, SASH1, SAV1, SCN10A, SCN2A, SEC16B, SEC23IP, SEC61A1, SELP, SELPLG, SEMA4A, SEMA6A, SERPINF1, SETD2, SETMAR, SFRP1, SFXN5, SH3RF1, SHB, SHC1, SHISA9, SHLD2, SIDT2, SIN3A, SIRPG, SIRT2, SIRT3, SIRT6, SLC15A2, SLC16A7, SLC1A4, SLC25A36, SLC26A11, SLC29A4, SLC30A5, SLC30A8, SLC38A2, SLC38A5, SLC46A2, SLC4A10, SLC7A7, SLC9C2, SLIT3, SLITRK2, SMAD3, SMAD4, SMAD7, SMDT1, SMPD2, SMURF2, SMYD3, SNCA, SOCS1, SOX11, SPAG8, SPATA13, SPDEF, SPDYE3, SPHK2, SPRED2, SPRR1A, SQSTM1, SRC, SRF, ST6GAL1, STAR, STAT2, STK11, STK3, STRIP1, STX1A, STXBP1, STXBP4, SUDS3, SULT2A1, SURF4, SUZ12, SYNJ2, SYTL5, TAF9, TAOK1, TAP2, TAS2R50, TAS2R60, TBKBP1, TEX264, TF, TFB2M, TGFBR1, THRA, THTPA, TIMP2, TKFC, TLR4, TLR7, TLR8, TMOD4, TNF, TNFRSF10C, TNFRSF11B, TNFRSF4, TNKS, TNKS2, TNRC6A, TOR1A, TP63, TPH1, TPM1, TRA2A, TREM2, TRIB3, TRIM42, TRIM46, TRPM2, TRPV1, TSLIG3A, TTC5, TTN, TUBGCP4, U2AF2, UBASH3B, UBE2L3, UBE2V1, UCP3, UNC93B1, UQCC3, VAMP7, VAPB, VASP, VBP1, VDAC1, VDR, VIL1, VPS11, VPS28, WASHC2C, WDFY4, WDR36, WDR91, WNT6, WRN, XDH, XRCC2, YARS2, YBX1, YJU2, YWHAB, YWHAG, ZCCHC13, ZCCHC14, ZFPM1, ZFPM2, ZNF326, ZNF425, ZNF540, ZNF622, ZNF675

Column: mmc5.xlsx-h_all_v2022_1_Hs_symbols-Unnamed_286
Genes (679): A1CF, ABCA13, ABCG2, ABHD4, ABL1, ACE, ACSL3, ACTN3, ACTN4, ACVR2B, ADAMTS1, ADAMTS12, ADGRA2, ADGRB3, AGO4, AGTPBP1, AKR1C3, AKT2, ALAS1, ALS2, ALX3, AMBRA1, AMN, ANGPT1, ANK3, ANKK1, ANKRD17, ANXA3, ANXA7, AP1M1, AP3B1, AP3D1, APC, APLNR, APLP1, APOC2, APOE, APP, APPL2, AQP2, AR, ARCN1, ARHGAP35, ARL14, ARPC4, ARRDC3, ASIC1, ATAD1, ATAD3A, ATG13, ATG7, ATP12A, ATP2B1, ATP5F1A, ATP6AP1, ATR, ATXN3, ATXN7, AXIN1, B3GALT2, B3GNT4, B3GNT7, BAALC, BABAM1, BAX, BBS4, BBS7, BBS9, BCL6, BCL9, BDKRB2, BECN1, BKGD, BMP5, BMPR1A, BOK, BRAF, BRD2, BRF2, BRSK1, BST1, BTK, BUB1B, C8A, CABP7, CABYR, CACNB2, CACNB3, CACNG2, CAMSAP3, CAPN3, CARHSP1, CASC3, CASS4, CAST, CAV1, CAVIN2, CBFB, CCDC13, CCL24, CCL5, CCN3, CCNB2, CD164, CD19, CD27, CD2AP, CD46, CD53, CD63, CD74, CDC6, CDKN2A, CDNF, CFAP100, CFAP96, CHMP1A, CHMP4A, CHMP5, CLCC1, CLEC4C, CLEC4E, CLSTN2, CNOT4, CNTNAP2, COL2A1, COLGALT2, CRBN, CREB3L1, CRTAM, CSF1R, CSNK2A2, CSTF1, CTDNEP1, CUL4A, CX3CR1, CXCL8, CYP26A1, CYP27C1, DCAF4L1, DCP1B, DCTN4, DDX50, DEFA6, DEFB114, DGUOK, DHCR24, DHFR, DIAPH2, DIO3, DLG4, DNAH6, DNAH8, DNM2, DNMT1, DPAGT1, DPF1, DPYS, DTL, DUS3L, DUSP3, DVL1, DVL2, DYNC1LI1, ECT2, EDA, EDN3, EEF2K, EFNA1, EFNA3, EFNA4, EFNA5, EGFR, EGR1, EGR3, EIF2B2, ELF4, ELFN1, EML2, EMP2, EMX1, ENO2, ENO4, EOMES, EPB41L5, EPGN, EPHA7, ERLEC1, ERVFRD-1, ESRRB, ESRRG, ETV1, EXOSC2, EXOSC8, FADD, FAM9A, FBXO4, FBXO7, FBXW11, FBXW7, FCF1, FCN2, FFAR1, FFAR4, FGA, FGD2, FGF13, FGF16, FHL1, FHL2, FLNA, FN1, FOLR1, FOXA2, FOXJ3, FOXL1, FOXO1, FPR2, FSIP2, FZD5, G0S2, G6PD, GAPDHS, GBP6, GBX2, GCNT2, GDI2, GFOD1, GFPT1, GGA2, GGA3, GHSR, GIP, GLB1, GLE1, GLI3, GLYATL1, GMNC, GNA14, GNAS, GNS, GOLPH3, GP5, GPC2, GPC3, GPER1, GPR107, GPR183, GPR27, GPR55, GPRC5B, GPS2, GRB7, GRID2, GRIK3, GRM2, GSDME, GSTM3, GSTT1, GSX2, H1-1, H2AC7, H2BC17, H2BC3, H2BW1, H3C15, H3C2, H3C3, H4C4, HAUS3, HCK, HDAC2, HDAC7, HERC2, HIF1A, HIF3A, HLA-DQA1, HMOX1, HOATZ, HORMAD1, HSD17B1, HSD17B8, HSP90AB1, HSPA9, HSPBP1, HSPD1, HTR3B, HTRA2, HYAL4, ICAM1, ID1, IFNA10, IFNB1, IFNL3, IGF1, IKBKB, IL13, IL17C, IL23A, IL2RB, IL36RN, ILDR2, ILK, INPP5F, INPPL1, INS, IPPK, IRS2, ITGA2, ITGA8, ITGB2, JADE1, JMJD6, JPT2, KAT14, KCNC4, KCND3, KCNJ12, KCNN4, KCNQ3, KCNV2, KGD4, KHSRP, KIT, KLHL12, KLHL15, KRT36, KYAT3, L3MBTL1, LAMA2, LAMTOR1, LARP1, LAT, LATS1, LCA5, LDLRAD4, LEMD2, LEPR, LGALS3, LIPA, LIPG, LMX1A, LOC102724971, LRIG1, LRP2, LRP6, LRRC8A, LRRC8D, LRRK1, LYAR, MAN2A2, MAP1LC3A, MAP3K5, MAP4K4, MAPK13, MAPK15, MAPK3, MAZ, MBNL3, MCU, MECP2, MED30, MED9, MELTF, MEOX1, METAP1, METTL21C, MFF, MGMT, MICAL1, MLLT3, MMP2, MN1, MOSMO, MPL, MR1, MRPL15, MRPL33, MRPL58, MS4A2, MSRB1, MTA1, MTMR3, MTOR, MTREX, MTTP, MYBPC3, NAE1, NAF1, NAGLU, NALF1, NCALD, NCBP2, NCF1, NCKAP1L, NDRG2, NDUFB3, NDUFB7, NEDD4L, NEIL2, NEO1, NFKBIZ, NIPBL, NLE1, NME5, NOG, NOP14, NOS1, NOS2, NPLOC4, NPR2, NR2F6, NR3C1, NR4A2, NRP1, NSD1, NSF, NSMCE4A, NTF3, NUCLEOLIN, NUMB, ODAM, ONECUT2, OR10C1, OR11H7, OR4M1, OR4X1, OR51I2, OR52D1, OR5H2, OR6M1, OR8B12, OR8G1, P2RX7, PAFAH1B1, PAGE4, PAN2, PARD3, PARG, PATL2, PCID2, PCM1, PCSK1, PDE9A, PDGFRB, PDGFRL, PDHB, PEX2, PFKL, PFN1, PIH1D1, PIP5K1A, PKN2, PKP1, PLA2G2D, PLAG1, PLAT, PLCG2, PLD2, PLEKHM1, PLK1, PLXNB1, PML, POLD2, POLRMT, POMK, PON1, POP5, PPARA, PPP1R3B, PPP1R3C, PPP2R3C, PPP3CA, PRKAA2, PRKCH, PRKG1, PRNP, PROC, PRPF39, PRUNE1, PSMB2, PSMB4, PSMC2, PSMF1, PTGES, PTGES2, PTGIS, PTH1R, PTPN11, PTPRA, PXN, PYHIN1, RAB7A, RAD51, RAF1, RALGAPB, RAP2C, RASL10B, RBPMS2, RDH11, REC8, RELB, RFWD3, RGS2, RHOQ, RILPL2, RIMS3, RNASE4, RNF144B, RNF150, RNF20, ROCK1, ROCK2, RORB, RPGRIP1L, RPL31, RPS14, RPS27L, RPS3, RPS6KA6, RPSA, RPTOR, S100A14, SACK1G, SCG2, SCN2B, SCUBE1, SEC16A, SEC16B, SEH1L, SELENOK, SEMA3G, SEMA7A, SERPINA7, SERPINE1, SERPINE2, SERPINF1, SFRP1, SGCB, SH3GLB1, SHH, SHISA2, SHLD2, SIN3A, SIRT1, SIRT2, SLC15A3, SLC16A1, SLC16A8, SLC1A5, SLC24A3, SLC25A11, SLC25A5, SLC2A4, SLC33A1, SLC7A5, SLC9C2, SMAD4, SMARCD3, SMC5, SNCA, SNW1, SNX33, SNX7, SOD1, SOX18, SP100, SPAG8, SPDYE1, SPDYE2, SPIRE1, SPRR1B, SQSTM1, SRC, SRD5A3, SRSF5, ST3GAL1, STARD9, STAT3, STAT5B, STIM1, STK4, STX4, STX7, SUFU, SULF1, SYK, SYNGR4, SYNPO2L, SYT7, TAFA5, TAS2R14, TCTN1, TFAP2A, TGFB3, TGFBR1, THAP11, THRA, THRSP, TIGAR, TIMP3, TMEM108, TMEM175, TMEM214, TMEM38B, TMIE, TMOD1, TMOD3, TMOD4, TNFAIP3, TNFRSF11B, TNFSF11, TNFSF13, TNKS, TNKS2, TP73, TPM2, TPR, TRIAP1, TRIM15, TRIM27, TRIM32, TRIM44, TRIM46, TRIM55, TRPC1, TRPM2, TRPV1, TRPV2, TRPV3, TSG101, TSPAN14, TTN, TUBA1B, TUBA4A, TUBA4B, TUBG1, TUBGCP4, UBB, UBE2O, UBE3A, UBLCP1, UBQLN1, UGT1A3, UNC13D, UNC80, USF1, USP17L2, USP2, USP35, UXT, VAPB, VASH1, VDAC2, VIPR1, VPS13D, WAS, WNK1, WNK4, WNT4, WNT5B, WWTR1, XIAP, XKR7, YTHDF2, YWHAB, YWHAE, ZBED1, ZBTB1, ZBTB32, ZC3H3, ZDHHC15, ZDHHC8, ZFC3H1, ZFYVE26, ZNF746, ZNF750, ZNRF2, ZRSR2

Column: mmc5.xlsx-h_all_v2022_1_Hs_symbols-Unnamed_287
Genes (678): AAK1, ABAT, ABCA1, ABCC8, ABHD6, ABR, ACSL4, ACTA2, ACTG1, ACTL6A, ACTN2, ACVR2A, ADAMTS10, ADGRB1, ADNP, AFDN, AFG2B, AGTR2, AIFM1, AIRE, AJAP1, AK5, AKIRIN2, ALS2, AMIGO1, ANKRD6, ANKS1A, ANLN, ANPEP, ANXA2, ANXA8, AP2A1, APH1A, APLP2, APOC2, APOE, APPL1, AQP3, ARB2A, ARHGEF7, ARID2, ARL3, ARMC5, ARNT, ARPC1A, ARPP19, ARSI, ARV1, ASF1A, ASPNAT, ATF4, ATF5, ATG16L2, ATP13A2, ATP1A4, ATP23, ATP2A1, ATP6V1D, ATP7A, AXIN1, AXL, B3GALT1, B4GALT5, BAD, BAG5, BBIP1, BDKRB2, BECN1, BIRC2, BLOC1S3, BLOC1S6, BMAL1, BMP6, BMPR1B, BMX, BRAF, BRSK1, BSN, C1QTNF12, C8B, CAB39, CACNA1C, CACNB3, CACNB4, CALB1, CALR, CAMK2D, CANX, CARD11, CASP1, CASR, CBL, CBY1, CC2D1B, CCDC66, CCL25, CCL7, CCL8, CCN1, CCNB1, CCR2, CCT6A, CD28, CD36, CDC23, CDC34, CDC7, CDH1, CDK5R1, CDKN1B, CEP85, CH25H, CHAF1B, CHMP1A, CHMP2A, CHPF, CHRNA9, CITED1, CNOT11, CNOT7, COG6, COL22A1, COL6A5, COPS3, CORO1B, COX10, CPAP, CPLX3, CRTAM, CSN1S1, CSTF2, CTC1, CTSC, CTTN, CUL2, CUL4B, CXCR3, CXXC1, CYB5R3, CYP26B1, CYP27A1, CYRIB, DAB2, DAB2IP, DCLK1, DDI2, DDIT3, DDOST, DEFB1, DEFB115, DENND1B, DET1, DHFR, DHX36, DKK1, DLD, DLG1, DLL1, DLX1, DMD, DNAAF3, DNAH10, DNAH8, DNAJB9, DNAJC17, DNAJC30, DNMT3A, DOCK1, DPYSL2, DRC9, DTNBP1, DTWD1, DUSP6, DVL3, DYNC1H1, DYNC1LI2, ECM1, ECT2, EDEM2, EDNRA, EEF2K, EFNA4, EFNA5, EGR1, EGR2, EHBP1, EIF2B5, EIF3K, EIF4E, EMC4, EMP2, ENPP1, ENY2, EPC1, EPGN, EPHA8, EREG, ETS1, EVX1, EXOSC9, F13A1, F5, FAM9B, FASTKD4, FBXL15, FBXL20, FBXO3, FBXO5, FBXW4, FBXW7, FCER1G, FERRY3, FFAR3, FFAR4, FGB, FGD2, FGF13, FHL3, FLII, FLNA, FLNB, FOXC1, FOXE3, FOXK2, FOXL2, FOXP1, FOXP3, FUT1, FXYD6, FYN, FZD3, GAP43, GAS2L2, GATA1, GCA, GCG, GDF15, GDF2, GEN1, GHRL, GHSR, GIMAP8, GLO1, GNA12, GNAZ, GNG2, GNGT2, GNL3L, GOLGA2, GOLGA8S, GOLPH3L, GP9, GPC4, GPER1, GPR37, GREM1, GRM3, GSTZ1, GTF2H1, GTF2I, H2AC12, H2AJ, H2BC26, H2BC7, H3C6, H4C1, H4C5, HAUS4, HCLS1, HCRT, HDAC2, HECTD1, HECW2, HELQ, HEXA, HEY2, HGS, HIP1, HIP1R, HIVEP1, HLA-DQA2, HMGN3, HNRNPU, HSD17B12, HSD17B3, HSP90AA1, HSPBP1, HSPE1, HSPG2, HTR2B, HTR3C, HTRA4, ID1, ID2, IFIT1B, IFNA13, IFNG, IFNL1, IFT57, IGF2, IKBKE, IL10, IL1A, IL2RG, INO80, INSL3, INSR, ITGA3, ITIH1, ITK, KCNAB3, KCND1, KCNH4, KCNJ13, KCNQ1, KIF1B, KIF5A, KIR2DL4, KLHL25, KLHL9, KRAS, KRT78, LAMA3, LAMP3, LCE1D, LCN2, LGALS1, LGALS4, LGALS9, LGMN, LHFPL4, LHX6, LIMS2, LIPC, LMX1A, LRP3, LRP5, LRRC4, MACF1, MAGI2, MAN2C1, MAOB, MAP2K6, MAP2K7, MAP3K7, MAPK8IP2, MAPKAPK5, MARS2, MBNL1, MCAM, MCEE, MEF2C, MEGF10, MEGF8, MEIKIN, MGAM, MGP, MICAL1, MIOS, MKRN2, MLF1, MLST8, MLYCD, MME, MMP12, MMP14, MMP28, MNS1, MORF4L2, MPI, MPRIP, MRC1, MRPL22, MRPS21, MRPS6, MSR1, MSX2, MTA1, MTDH, MTMR2, MTNR1A, MTR, MTURN, MYH6, MYLIP, MYOZ2, MZB1, NAE1, NAPEPLD, NBEAL2, NBL1, NDUFAF1, NDUFAF2, NDUFB4, NDUFB8, NEDD4, NEK11, NEURL1, NFATC4, NHERF1, NHP2, NKX2-1, NKX6-3, NOS1AP, NPHS1, NR5A1, NR5A2, NRDE2, NRGN, NT5E, NTRK3, NUDT19, NUDT8, NUMB, OAZ1, OAZ3, OGDH, OOEP, OPN1MW2, OPRM1, OR10G4, OR11H4, OR14J1, OR2T6, OR52D1, OR52H1, OR5AN1, OR8D4, OR8G5, OXT, PACSIN1, PAFAH1B1, PAQR3, PARP6, PASK, PAX2, PBRM1, PBXIP1, PCDHB16, PCSK9, PDCD4, PDGFB, PDGFC, PDGFRB, PFKM, PFN2, PHF23, PITX3, PKP2, PLAGL1, PLD1, PLG, PLXNA1, PLXNB3, PNP, POLE, POLK, POLL, PPARG, PPIA, PPP1R12A, PPP1R15A, PPP3CB, PPP3R1, PRAM1, PRKAB1, PRMT2, PROS1, PRSS56, PSEN1, PSMB8, PTCH1, PTGER3, PTGS2, PTP4A1, PTPA, PTPN1, PTPN2, PTPRA, PTPRD, RAB11FIP5, RAB13, RAB1A, RAB3A, RAB4B, RABGEF1, RAD23B, RAD51C, RAF1, RALB, RALGAPA2, RANBP6, RAPGEF2, RASA3, RB1CC1, RBCK1, RBM10, RBM42, REM1, RGCC, RGMA, RGS4, RHNO1, RICTOR, RIOK3, RMDN3, RNASE6, RND2, RNF146, ROCK1, ROCK2, RP1, RPH3AL, RPL13A, RPL37A, RPL5, RPS15, RPS6KA2, RPS6KB1, RRM2B, RUVBL1, S1PR1, SAFB2, SASH1, SCD5, SCN3A, SCUBE2, SEC24A, SEL1L, SEPSECS, SEPTIN7, SERINC2, SERP1, SERPINE1, SERPING1, SF3B1, SFRP2, SGCD, SH2B1, SHH, SHOC2, SHROOM4, SHTN1, SIRT4, SKAP1, SLA2, SLC16A11, SLC16A2, SLC1A6, SLC35D1, SLC39A11, SLC39A14, SLC39A3, SLC6A20, SLC9A9, SLIT2, SLITRK3, SMAD3, SMAP1, SMO, SNAPIN, SNW1, SNX24, SNX9, SOCS1, SOD2, SOSTDC1, SOX8, SPDYE21, SPRR2B, SPSB3, SPTA1, SRPRB, SRSF9, ST3GAL2, STAT2, STAT5B, STC2, STK11, STK4, STX17, STXBP3, SUPT6H, SYK, SYNDIG1, SYT4, TAB3, TACO1, TAF15, TAFAZZIN, TAOK1, TAS2R13, TBCA, TBKBP1, TEFM, TEKT2, TENM3, TEP1, TERF2IP, TEX19, TFF1, TFPI, TFRC, TGFBR1, TIGIT, TIMELESS, TIMM50, TIMM8A, TLR8, TMOD2, TMOD3, TMSB4X, TNF, TNFRSF14, TNFRSF1B, TOM1L2, TOMM22, TOP2B, TPM3, TRADD, TRAK1, TRAPPC12, TRIB2, TRIM23, TRIM27, TRIM63, TRIML1, TRPC3, TRPV1, TSC1, TSSK4, TUBB1, TUBB8B, TWIST1, TWSG1, UBC, UBE2T, UBR1, UCN, UIMC1, UMOD, UNG, USP36, VAMP3, VAPA, VCAM1, VDAC3, VIPAS39, VIPR2, VSIR, VSTM2A, VSTM4, VTA1, WDR35, WFDC5, WFS1, WIPI1, WNK2, WNT4, WNT5A, XPR1, XRCC1, YIPF4, YTHDC2, YWHAH, ZBTB1, ZC3H12A, ZC3HC1, ZCCHC17, ZDHHC17, ZFR2, ZFYVE28, ZMAT5, ZNF106, ZNF48, ZNF502, ZNF525, ZNF668

Column: mmc5.xlsx-h_all_v2022_1_Hs_symbols-Unnamed_288
Genes (680): ABAT, ABCA1, ABCC8, ABHD12, ABL1, ACACB, ACAD9, ACADM, ACAP2, ACKR4, ACSL5, ACSS1, ACVR2B, ACY1, ADAM17, ADAM19, ADAM9, ADGRE1, ADTRP, AGAP9, AGGF1, AGTR2, AHR, AKIRIN2, ALG11, ANG, ANKRD17, ANXA8L1, AP3D1, AP3M1, APEX1, APH1B, APLP2, APOA1, APOC3, APOH, APPL2, AQP4, ARHGAP18, ARHGEF10L, ARHGEF11, ARHGEF2, ARID4B, ARPIN, ARRB2, ARX, ASCL1, ASTN1, ATF4, ATF6, ATP11B, ATP13A2, ATP1A1, ATP1B1, ATP2B2, ATP5F1A, ATP6V0A2, ATXN7L3, AVPR1A, AXIN1, BCL2L1, BCL3, BCL7C, BCR, BECN1, BEST1, BEST2, BICD1, BMP2, BMPR2, BMX, BNIP3, BPIFA1, BRF2, BRK1, BST1, C3, C4BPA, C8G, CACNA1A, CACNA2D2, CACNB4, CALB2, CAMK2G, CAPN8, CAPZA2, CARD10, CARD8, CASP2, CASQ1, CBLC, CBX8, CCDC39, CCDC63, CCL8, CCNB1, CCNJ, CD200, CD28, CD80, CDC23, CDC42BPB, CDC42EP1, CDK1, CDKN1A, CENPO, CEP290, CHCHD2, CHFR, CHMP1B, CHMP2B, CHRM1, CHST11, CNTN5, COG2, COL2A1, COLEC11, COMMD3, COX5A, COX7B2, CPEB1, CPEB3, CPEB4, CRB1, CSF1, CSNK1A1, CSNK2B, CSTF3, CTDP1, CTNNB1, CTNNBL1, CUL1, CUL4A, CXCL6, CYB5R4, CYBB, CYP27B1, CYP2B6, CYP2S1, CYTH3, DAB2IP, DACH1, DBF4B, DCC, DDOST, DDX27, DDX3X, DDX41, DDX54, DEFB116, DEFB4A, DENND11, DEPTOR, DERL3, DESI1, DGKE, DHODH, DIO2, DIP2A, DKKL1, DLG1, DLL4, DLX1, DMPK, DNAH10, DNAH9, DNAJA1, DNAJC8, DNM2, DOCK2, DPH1, DPH3, DPM1, DPYSL3, DTX4, DUSP26, DUSP29, DUSP7, DUSP8, DYNC1LI2, DYRK1A, EDNRB, EEF2K, EFNB1, EFNB3, EGFR, EIF2D, EIF4EBP2, EIF4G1, EIF5A, ELAPOR2, ELK1, ELOVL7, EML3, EMX2, ENG, EPHA7, EPHB1, ERF, ETV1, ETV2, ETV4, EVL, EXT1, FAM9C, FASLG, FCER2, FCN3, FGB, FGD3, FGFR1, FIG4, FLNA, FLT4, FN1, FOXD1, FOXJ1, FOXJ3, FPR1, FSIP2, FTHL17, FUT2, FUT3, FUT7, FXYD1, FYN, FZD8, GALE, GALNT18, GALT, GAMT, GAPDHS, GATA3, GDF1, GDF3, GFRAL, GH1, GHRL, GIP, GLE1, GLI2, GNAI3, GNB1, GNG8, GOLGA8J, GP1BA, GPER1, GPI, GPR37, GREM1, GRIK5, GRIN2A, GRM4, GZMB, H2AC15, H3-5, H3C11, H3C7, H4C3, H4C4, HACE1, HAND1, HDAC9, HDGF, HECW2, HENMT1, HES6, HEY1, HGF, HIF3A, HILPDA, HIPK2, HLA-DQB1, HLA-DRB1, HNRNPA2B1, HOOK2, HRAS, HSD17B2, HSPA8, HTR3E, HUS1B, IFNA14, IFNLR1, IFT80, IGF1, IGFBP2, IKBKG, IL12A, IL18RAP, IL1B, IL21, IL3RA, ILDR1, IMPACT, INCENP, ING3, INPP5E, INSM1, INSRR, IQANK1, ITFG2, ITGA4, ITGA6, ITIH2, ITPKA, JAK2, JCHAIN, JPH4, KAT2A, KAT2B, KCND2, KCNH1, KCNJ14, KCNMB4, KCNQ2, KCTD13, KDM1A, KDM5C, KEAP1, KIF13B, KIF18B, KIF4B, KIF5B, KLF3, KLK7, KLKB1, LAG3, LAMB4, LAPTM4B, LDHA, LGALS3, LHFPL5, LHX1, LIN7B, LIPE, LMTK2, LOC102724971, LPAR1, LRP4, LRSAM1, LSM14A, LYG2, MAN2A1, MAP1S, MAP2K1, MAP3K13, MAP3K19, MAP3K7, MAPK7, MAPKAPK2, MARCHF1, MAVS, MBLAC1, MBP, MCFD2, MDK, MED20, MED25, METTL17, METTL25B, METTL3, MEX3D, MFHAS1, MFN1, MFSD8, MIA, MIEF1, MITF, MMP1, MMP12, MMP14, MMRN2, MMS19, MOV10L1, MPP3, MRAS, MRPS23, MSH2, MT-ATP8, MTMR14, MTR, MTRF1L, MYC, MYCBP, MYH7, MYOG, NABP1, NAPEPLD, NBAS, NBDY, NCKAP1L, NCOR2, NDEL1, NDFIP1, NDNF, NDP, NDST1, NDST3, NDUFB5, NDUFB9, NFASC, NFIB, NHERF1, NIBAN2, NIPBL, NKX2-1, NLGN1, NLRP6, NOLC1, NPM1, NPPB, NRCAM, NSMCE3, NUMA1, NUP107, NUP205, NUSAP1, OAZ2, OGDH, OR10A3, OR10AC1, OR10G7, OR10G8, OR1C1, OR2L3, OR4A16, OR52H1, OR52N4, OR5AU1, OR5D13, OR5F1, ORMDL2, OXTR, P2RX1, P2RY12, PACC1, PAK2, PAN3, PANK2, PARM1, PARP6, PATL2, PAX6, PAXIP1, PAXX, PCNA, PCSK1N, PDCD5, PDE5A, PDK1, PDPK1, PGM5, PHB1, PHIP, PHOX2B, PIH1D1, PIK3C2A, PIK3C3, PIK3CA, PIM3, PLA2G7, PLAG1, PLAGL2, PLD2, PLEKHF1, PLPP3, PLXNB2, PMEPA1, PNPT1, POFUT1, POLE2, POLR1B, POLR1H, POR, PPP1R14D, PPP1R15A, PPP1R9B, PRKAA1, PRKAB2, PRKAR1A, PRKCA, PRKCI, PRKN, PSMA1, PSMB2, PTCH1, PTEN, PTGER4, PTGES, PTGS2, PTK7, PTPN14, PTPRC, PTPRD, PTPRE, PTPRJ, PYCARD, QRFPR, RAB11A, RAB11B, RAB14, RAB23, RAB3B, RAB3GAP2, RAC1, RAD51B, RAG1, RAP1B, RARA, RARG, RASL10B, RFX2, RGPD5, RGS7, RHOG, RHOU, RIF1, RIN2, RMDN1, RNASEL, RND2, RNF8, ROCK1, RPE65, RPL11, RPL38, RPS19, RPS6, RPS9, RRAS2, RTN4, RXRG, S1PR1, S1PR3, SAP130, SBF1, SCARB1, SCN4A, SCUBE3, SDR16C5, SEMA4G, SERGEF, SERPINB12, SERPINF2, SF3B5, SGK1, SH3BP4, SHB, SHH, SHROOM3, SHTN1, SIRT1, SLC10A7, SLC17A1, SLC1A7, SLC25A22, SLC30A2, SLC30A8, SLC37A2, SLC38A5, SLC39A2, SLC39A8, SLC44A1, SLC6A16, SLIRP, SLMAP, SMAD5, SMURF1, SMURF2, SNAI2, SNX6, SOCS2, SOCS3, SORL1, SOX9, SPARCL1, SPATA2, SPDYE5, SPDYE8, SPG21, SPINK9, SPRR2D, SPRY4, SPSB1, SPTBN4, SPTSSB, SRC, SRRM2, ST3GAL4, STAB1, STBD1, STING1, STK39, STX7, STXBP6, SUCNR1, SUPT6H, SYK, TAF10, TAFAZZIN, TAP2, TBC1D8B, TBCC, TCAF1, TECRL, TEDC1, TFR2, TGFB1, THBS1, THOC1, THOC5, TIAM1, TIMELESS, TINAG, TIPARP, TLL1, TM4SF1, TMEM175, TMEM176B, TMOD2, TMSB4X, TNF, TNFRSF11A, TNFSF10, TNFSF11, TNFSF18, TNKS2, TNR, TP53, TP53TG5, TPM4, TRAPPC4, TRIM14, TRIM15, TRIM24, TRIM51, TRPC3, TRPM4, TSPAN12, TSSK1B, TUBA1A, TWIST1, TXN, TYMP, TYMS, UBAP1, UBE2B, UBE2S, UBE3A, UBR1, UCP3, UHRF1, ULK2, USH2A, USP28, USP29, UTP3, UTRN, VAPA, VAX2, VEGFA, VPREB1, VPS33B, VSNL1, WASL, WDR90, WNK4, WNT10A, WNT5A, XRCC3, ZBED3, ZBTB7B, ZC3H12D, ZMYND15, ZNF335, ZNF431, ZNF483, ZNF669, ZNF830, ZWILCH

Column: mmc5.xlsx-h_all_v2022_1_Hs_symbols-Unnamed_289
Genes (680): ABCB4, ABHD12, ABL1, ABTB2, ACADL, ACO2, ACTA2, ACTL6A, ACTR1A, ADAM21, ADAMTS16, ADGRG1, ADIPOQ, ADRA2A, ADRB2, AFAP1L2, AFP, AGTPBP1, AHR, AIDA, AIMP1, ALK, ALPK1, AMBRA1, ANK1, ANKRD31, ANXA1, ANXA9, AP1G1, AP5Z1, APLNR, APOA1, APOE, AQP2, AQP5, ARFGEF3, ARHGAP18, ARHGAP29, ARHGAP9, ASIC3, ASS1, ATF1, ATG16L1, ATOH1, ATP11A, ATP1A2, ATP2A1, ATP2A2, ATP2C2, ATP5MF, ATP5MK, ATP6V0E1, ATP6V1H, ATP7B, ATR, ATRX, AVPR2, AXIN2, AZU1, B3GNT8, BAIAP2L2, BANF1, BCAR1, BCL10, BCL11A, BCL2, BCL6, BCL7B, BCOR, BDH2, BDNF, BECN1, BMP10, BOK, BRAF, BRD4, BRD7, BTK, C15orf62, C1QBP, C1QL4, C1orf52, C4BPB, C9, CAB39, CABYR, CACNA1B, CACNB3, CACNG1, CALCA, CAMK1, CAMK1D, CAMLG, CAPG, CASP3, CCDC88C, CCL11, CCL27, CCL28, CCL5, CCN1, CCN4, CCNF, CCT6A, CD55, CD80, CD81, CD86, CDK1, CDK5R2, CDK5RAP3, CDKN2D, CELA1, CELSR3, CEP57L1, CFD, CFLAR, CHMP3, CHMP7, CHRDL1, CLDN6, CLEC3B, CLIP3, CLSTN1, CLTCL1, CNOT6L, CNOT8, COA8, COBL, COL11A2, COMMD3, COPB2, CORO1B, CPS1, CUX2, CXCL10, CXCL11, CYB5R3, CYCS, CYP51A1, DDX25, DDX5, DEFB119, DENND6A, DGKQ, DHX58, DLX1, DLX2, DMRTC2, DNAH1, DNASE1, DOCK10, DOCK2, DOHH, DPEP1, DPH2, DPM2, DPP4, DPP6, DRC7, DTX4, DUSP22, DUT, DVL1, DYNC1H1, DYRK2, EDN1, EFCAB7, EFNA1, EFNB2, EGF, EGR1, EGR2, EGR3, EIF2S1, EIF2S3, ELANE, ELL2, ELOVL1, EME1, EME2, EMG1, EN1, ENPP1, ENSA, EPHA2, EPHB1, EPHB2, EPN1, EPN2, ERMN, ERO1A, ESR1, ETFBKMT, ETV4, EVA1A, EVI2B, EVX1, EYA1, FAM110C, FAM111A, FATE1, FBXL14, FBXO33, FBXO7, FBXW5, FBXW7, FCGR1A, FCHSD1, FFAR2, FGF12, FGFR3, FLNB, FOXC2, FOXD4L1, FOXP1, FPR2, FRMD3, FUT3, FUT4, FYTTD1, GAL3ST4, GBF1, GCDH, GDF2, GEN1, GHR, GHRL, GIGYF2, GIPR, GJA10, GLA, GLI3, GLO1, GNAQ, GNL3, GNRH1, GOLGA2, GOLGA8T, GP1BB, GPATCH1, GPLD1, GPR183, GPR45, GRB2, GRHL2, GRIN1, GRIN2B, GRK2, GRK5, GRM5, GSK3A, H1-3, H2AC4, H2BC7, H2BC9, H3C8, H4C11, H4C6, HABP4, HCN2, HECTD3, HELLS, HEPACAM2, HES6, HFE, HLA-DQB2, HMGCL, HMX2, HNRNPDL, HNRNPU, HPCA, HPS4, HRH2, HSD17B11, HSD3B7, HSPA1A, HSPA8, HSPBP1, HTR1E, HTR3E, ID1, ID4, IFI6, IFNA16, IFNAR2, IFNG, IFT80, IKBKB, IL12B, IL18R1, IL3RA, IL4R, IL6ST, IRAK1, ITGA11, ITGA2, ITGAL, ITGB1, ITGB1BP1, ITIH3, ITSN1, JRK, KANK1, KARS1, KBTBD8, KCNAB1, KCND3, KCNE4, KCNE5, KCNG3, KCNG4, KCNJ15, KCNJ2, KCNQ3, KDM1A, KDM5D, KIAA1614, KIF17, KIF26B, KIF5C, KLK14, KLRB1, KRT20, KYAT1, LAMA5, LAMP1, LAMTOR2, LAMTOR3, LARP4B, LAT2, LDHB, LGALS3BP, LGR4, LIMA1, LIMD1, LMTK2, LPAR3, LRP5, LRRC8C, LRRTM1, LUC7L, LZTR1, MAFG, MAGI2, MAN2B1, MAP3K14, MAP3K3, MAP4K2, MAPRE1, MARCKS, MARS2, MAST1, MCOLN3, MDFI, MED1, MEF2C, METTL3, MFHAS1, MFNG, MFSD2A, MIB1, MIF4GD, MKKS, MLLT3, MMD, MMP13, MMP2, MNX1, MRPL50, MST1R, MSTN, MSX1, MYH11, MYH9, MYOZ1, NANOG, NCAM1, NDN, NDUFB10, NDUFB6, NEGR1, NEU4, NGF, NGFR, NHERF1, NLGN3, NLRC3, NLRP1, NOC2L, NOD2, NPIPA1, NR1H4, NR3C1, NR6A1, NRG1, NRG2, NRP1, NSD2, NTN1, NTRK1, NUDT14, NUP153, NUP214, NUP93, OBSL1, OC90, OGFOD1, OPA1, OR10D3, OR10G9, OR10J1, OR1A2, OR2G3, OR4C5, OR4M2, OR52N4, OR56B2, OR5AP2, OR5B21, OR5D16, ORAI1, P2RX3, P2RX4, P2RX7, P2RY4, PABPC4, PAF1, PAIP2B, PANK2, PARVB, PAXIP1, PBRM1, PBX1, PCOLCE, PDE3B, PDE4B, PDK2, PDX1, PFKFB1, PHF10, PHLDB1, PHLDB2, PIAS4, PIGN, PIK3CA, PIK3CD, PIK3CG, PIK3R1, PIP4P1, PLA2G2D, PLA2G2F, PLIN5, PLPP6, PLPPR5, PLSCR1, PMP22, PMPCB, POLG, POLM, POLR3H, POM121C, PORCN, PPIF, PPT1, PRDX1, PRKACA, PRKAG1, PRKAR1B, PRKCA, PRKCE, PRKCZ, PRKD1, PRKD2, PRKN, PROC, PROX1, PSMD12, PSMD9, PTGER4, PTGES2, PTGIS, PTH, PTPN13, PTPRF, PTPRJ, PTPRK, PVRIG, PXN, PYCARD, RAB11A, RAB1A, RAB1B, RAB5A, RAP1GAP, RAP2C, RASA1, RB1, RBM4B, RBPJ, REC8, REEP2, RESF1, RETN, REV1, REXO4, RFX3, RGCC, RHOD, RHOF, RHOH, RIGI, RNF213, RPGRIP1L, RPL24, RPL37, RPLP0, RPS23, RPS6KA1, RRAGD, RRP36, RRP7A, RSF1, RTF1, RUNX1, RYBP, RYR1, RYR2, S1PR1, S1PR3, SAR1B, SAXO2, SBF2, SCEL, SCGB1A1, SCN4B, SCRIB, SCUBE3, SEPTIN5, SERPINB9, SERPINC1, SERTAD1, SFRP1, SGMS2, SHC1, SHH, SHOX2, SIPA1, SKI, SLC10A2, SLC12A2, SLC25A44, SLC29A4, SLC2A4, SLC30A3, SLC34A1, SLC5A3, SLC66A1, SLC9C1, SMAD1, SMAD7, SMPD1, SMPD3, SMURF1, SMURF2, SMYD3, SNAI1, SNX31, SNX33, SOCS7, SOHLH1, SOX1, SOX10, SPDYE6, SPINK1, SPINK8, SPOPL, SPRR2E, SPSB4, SRC, SRCIN1, SRI, ST8SIA2, STAT3, STBD1, STIM2, STING1, STMN1, STMN3, STRN3, STX18, STX6, STXBP4, SV2A, SYT4, SYTL4, TAB2, TACO1, TAP2, TARBP2, TARDBP, TBC1D10C, TBC1D24, TBCD, TBK1, TBX3, TCF12, TCF7, TERF1, TFEB, TFF3, TFRC, THAP1, THTPA, TIMP1, TLL2, TMED3, TMEM38B, TMEM53, TMEM97, TNFSF14, TNK1, TOE1, TP53BP1, TPTE, TRAF6, TRH, TRIM37, TRIM49B, TRIM52, TRMT11, TRNT1, TRPC5, TRPV1, TRPV6, TSSK6, TTBK1, TTC23L, TTLL1, TTN, TUBA1C, TUBB3, TWIST1, TYW1B, UBA52, UBE2I, UBE2J1, UCHL5, UCP1, UFC1, UGGT2, UGT1A6, UMOD, UNC5CL, UQCR10, USP29, USP37, USP47, UTP25, UTRN, VCX, VEGFB, VPS25, VPS4B, VPS9D1, VWA2, WNT2, WNT7B, WWTR1, XK, YBX1, YEATS4, YIF1B, ZC3H12B, ZNF207, ZNF304, ZNF451, ZNF580, ZNF721, ZNF782
